Paper: PMC7772271
Source: Rummagene, which extracts columns of genes from supplementary tables. Genes are given as human symbols even where the study used another organism, and not in the table's order.

Column: v1.xml-Table_1-Enhancing_regulators
Genes (32): ARID3A E2F5 ETV1 ETV4 FOXA3 FOXJ1 HDAC2 KLF4 MAF NFE2L2 NFIB NFIC NFIX NR1I2 NR3C1 PARP1 PITX1 PLAGL1 PURA SALL3 SALL4 SMURF2 SOX2 SOX4 STAT6 TFAP2C TNFAIP3 TWIST1 TWIST2 VDR ZEB1 ZEB2

Column: v1.xml-Table_1-Unnamed_4
Genes (15): BCL3 BCL6 CEBPD CREB5 EBF1 EGR1 EPAS1 FOSL2 FOXC1 GABPB2 GATA6 HIVEP2 JDP2 JUNB KLF2
